Gene lists read by software from the paper's tables and supplementary files (Rummagene). Names were converted to human gene symbols, whatever the organism studied; row order is not kept.

Genes (6): HLA-DPA1 HLA-DQA1 HLA-DRB1 HLA-DRB3 HLA-DRB4 HLA-DRB5
Column: fimmu-10-02966.nxml--HLA_allele

Paper: PMC6962181
